Gene lists read by software from the paper's tables and supplementary files (Rummagene). Names were converted to human gene symbols, whatever the organism studied; row order is not kept.

Genes (8): F9 F8 F10 F2 ATP5PF F3 F7 F5
Column: 41598_2026_Article_37249.nxml-Table_2-Function; 41598_2026_Article_37249.nxml-Table_3-Function

Genes (10): F12 ATP5PF F8 F3 F5 F7 F10 F9 F11 F2
Column: 41598_2026_Article_37249.nxml-Table_4-Function; 41598_2026_Article_37249.nxml-Table_5-Function

Paper: PMC12905332
